Source: Rummagene, which extracts columns of genes from supplementary tables. Genes are given as human symbols even where the study used another organism, and not in the table's order.

Genes (19): FFAR3 AZU1 IL1R1 IRAK3 SLPI IL1RAP FFAR2 CCNB1 HCRT CTSG CAMP NUF2 LPAR2 OIP5 TLR4 BIRC5 CDCA5 IL1RN ELANE
Column: etm-18-06-4591.nxml--Node_gene
Caption: common DEGs. Data regarding the dysregulation of these 22 common DEGs are provided in **Table V**  Dysregulation of 22 common DEGs in WB, AF and NPGene symbolABLIM1ACKR3ARG1AVILBACH2C1orf21ENPP4FKBP11FRYHSPA13KLF3-AS1MRVI1PDIA4SLC19A3SLC25A37SOD2SSH2THEM4TNFAIP6TREM1ZBTB41ZNF185

Genes (21): ARG1 SLC19A3 ABLIM1 THEM4 ZBTB41 SSH2 TREM1 PDIA4 ZNF185 SOD2 FRY C1orf21 ACKR3 ENPP4 SLC25A37 AVIL IRAG1 HSPA13 TNFAIP6 BACH2 FKBP11
Column: etm-18-06-4591.nxml--Unnamed_0

Paper: PMC6862187
